Gene lists read by software from the paper's tables and supplementary files (Rummagene). Names were converted to human gene symbols, whatever the organism studied; row order is not kept.

Genes (40): RAD18 RNF167 SMURF1 BAZ1B CBLC SOCS7 SHPRH SYVN1 AURKB CBX4 DTX1 MDM2 MIB1 FZR1 TRIM25 STUB1 CBX8 SEH1L MARCHF8 RNF216 MARCHF9 PCGF2 UBE3C NEDD4 PAFAH1B1 CBL MARCHF11 TTC3 TEP1 SEC13 BARD1 MARCHF4 FBXO3 NUP43 RING1 NEDD4L ZMIZ2 TRIM63 ASB2 BUB3
Column: v319.xml-Table_1-Gene_symbol

Paper: PMC11168885
